Paper: PMC12398132
Source: Rummagene, which extracts columns of genes from supplementary tables. Genes are given as human symbols even where the study used another organism, and not in the table's order.

Column: 13024_2025_883_MOESM13_ESM.xlsx-Complete-Unnamed_0
Genes (514): FMR1, ENPP1, RAB8A, NUMA1, TLN1, AP2A2, MPDZ, MYADM, RAB21, P2RX4, ESYT2, DGKZ, CLIC1, EPHA2, CHD8, DNM1L, OSBP, CD14, ATP6V1D, SLMAP, RHOT2, RIF1, NMT1, GPAM, SCFD2, SDK2, ANXA1, PDIA6, SNTB2, SRC, CD81, ASPH, FLNC, LCP2, MERTK, CALR, LMAN2, CADM1, PLCG2, CSK, BST1, PECAM1, EFR3A, PKD2, RAB8B, RALB, ACSL1, HERC2, TJAP1, CCDC88A, ARID2, BCAM, INSR, ANO10, RACK1, MILR1, ACTN1, DOCK5, CPT1C, STX7, SPART, PALS1, GPC4, PTAFR, PREX1, ADAP2, GNA13, MAP4, ARAP3, DAG1, NEO1, MAPKAP1, LRP1, ITM2B, CLIC4, AGRN, PARD3, TJP2, NRP2, ATXN10, MYO6, ACTB, PDS5A, VCL, CCN6, MLEC, DAB2, ADD1, ANXA5, ACSL4, GMIP, DMD, HSPB1, ILK, PROCR, RHOG, CRKL, HIP1, SDC2, NUMB, SIRPA, LSR, ABCD4, STIM1, NPR2, VASP, ABI1, SACM1L, ITPR1, BCAP31, HTRA1, RAB9A, LIN7C, AP2A1, CAP1, CGAS, ERBIN, VDAC1, CD33, PTPRA, TENM4, STRN, ANXA7, SEPTIN7, S100A6, NEGR1, LY75, TLR1, RNF31, ANXA4, MYH10, STK26, TENM3, LAMP1, LIMA1, CDC42, MYO1C, PPP1R12A, COG3, MX2, PTPRG, ATP6V0A1, HEPH, EEF1A1, SYMPK, TPBG, BMPR2, CD101, RAB35, GGT1, XRCC5, DPP4, MYO1E, STOM, FLNA, ST14, ABR, EXOC7, LMO7, APOE, DNM2, LRBA, EHD1, XPC, ARPC2, DUS3L, WASF2, IGF2R, BST2, NPC1, ATAD1, MAGT1, SNX9, FMNL1, FARP1, ERBB2, STAT3, SYAP1, RAB14, GNB1, MESD, CD36, EPHB3, ATP5PO, MX1, MARK3, EXOC8, GRIK4, ANK3, CD38, PTPRF, PKN2, SULF2, ITPR3, G6PD, STRN3, PIGU, ABCA1, RAP2B, IGSF8, CUL1, PON2, RHEB, SDK1, HCLS1, AGTRAP, IRAG2, SPTBN1, PI4KA, CNP, CPNE1, NAIP, FN1, ITSN2, OCRL, NPTN, JAK2, RAF1, SNX27, CLINT1, RAP1A, EHD4, UAP1, EXOC1, STAT2, RAB5C, F11R, PTK2, SLIT2, PTPRS, VPS28, EWSR1, VPS4A, ABCB6, GPC1, MYH9, LPXN, ROCK1, RAB29, ROBO1, AP2S1, STK10, FLOT2, RAB3D, NCK1, ATP6AP2, GSTP1, BTAF1, DSC1, ACSL3, DTNA, CSF1R, DAPK1, PAK2, SCFD1, FNBP1, TTYH2, CBL, GRB2, ARL8A, MFGE8, TYRP1, RAB2B, IGF1R, CLDN1, PTK2B, NFX1, CDC42BPB, NRP1, MGRN1, NME1, VAPB, ANXA3, OGT, CUL3, GNAI3, EXOC6, RAB5A, ICAM1, BASP1, LYN, NDRG1, ERAP1, ANO6, TBCD, RHOT1, PKN1, HMOX1, VAPA, MTMR1, ARF4, CD2AP, LPP, RAB3B, VMP1, INPP5D, KLC2, C1QBP, SNX5, HLA-C, IDE, SLC33A1, CALD1, HM13, STAU1, EVI2B, LRIG1, BLVRB, FGD5, CKAP4, AKAP9, HLA-B, MACF1, HCK, NAMPT, C5AR1, DOCK8, ITPR2, PTPRJ, CD44, VAV1, EXOC3, EPS15, CDCP1, DSG2, PLIN2, RFTN1, STK39, HMOX2, PPP5C, ARAP1, ESYT1, XRN1, EFNB1, SLC30A1, RRAS, TLR4, COPB1, TAB2, DDX50, FLCN, FAS, PLPP1, ARF5, ARF6, RRP8, ROCK2, GPC2, NUP35, ROR2, SIDT2, ITM2C, NDC1, ABCC3, ANXA2, RAB13, ARF1, P4HB, RAB12, RAB6A, DOCK4, DDR1, PTPN2, C2CD5, WDFY3, TTYH3, ELMO1, SDHB, LAMP2, CSPG4, APOBR, PANX1, PPP6R3, CSF2RA, ECE1, MYOF, MCAM, MAEA, ECEL1, NCEH1, FMNL3, PARVA, NSF, PIN4, PTPRC, TMX3, ARRB2, ACLY, DSC2, LIMD1, SEPTIN6, ATRN, EEF2, PVR, MYO1B, FHL1, STIM2, SNX18, FCHO2, NEDD1, ITIH4, CDIPT, GNAI2, RTN3, CMC2, MMP14, SCRIB, HSD17B10, TLR6, SORBS3, TGFB1, SNX4, FADS2, HMGB1, ATP7A, WDR1, OSGEP, FLOT1, NLRX1, EMB, AP2B1, KTN1, RAP2C, IKBKB, EXOC2, EXOC4, TRPV2, CSDE1, GAS7, DGKA, BAG4, RGS12, SLC44A2, LAIR1, FGD2, EPHB2, CNNM4, PTPRK, MIGA1, PTK7, TPM1, SURF4, CD276, PPP1CB, AP1M1, EEA1, TLR2, DEGS1, HK2, PHB1, RASA1, CPNE3, GPD1L, TLR5, FSCN1, RAB31, RAPH1, SRPX2, TNIK, FLNB, SLC31A1, SYPL1, APLP2, ALCAM, MRC1, RIPK1, PHB2, AP2M1, DDOST, RASA3, INPPL1, MPZL1, RCC2, SLC61A1, PLEC, ICOSLG, DSG1, FAT1, NID1, SLC44A1, PDPK1, AXL, TRIP6, MYO1F, TOM1, RAB7A, CCNY, PPP2R1A, FZD5, ZGPAT, RAB18, HNRNPF, FLRT2, OCLN, UBR4, CD99, CALM3, EGFR, RRP12, RER1, CNOT2, DDX3X, MTDH, PTPRE, DBNL, AAK1, RTN4, NISCH, RAB10, RRAS2, RAB5B, TFRC, SYK, CKAP5
